Paper: PMC3247199
Gene lists read by software from the paper's tables and supplementary files (Rummagene). Names were converted to human gene symbols, whatever the organism studied; row order is not kept.

Column: v1.xml-Table_I-Symbol
Genes (100): ABCF1 ABRAXAS2 ACLY AIMP1 ANKRD13A ANP32A ARAP1 ARHGEF2 BAIAP2 BICD2 BRCC3 BUB3 CAND1 CBLB CCT5 CDK6 CNN3 COPA COPE COPG1 CPSF6 CYP51A1 DNAJC9 DOK1 EIF2S3 EIF3C EIF3D EIF4B EIF4G1 EMD EPN2 FAM120A FARSA FUS GGA3 GPKOW GTF2I HBS1L HNRNPA3 HNRNPC HNRNPH1 HUWE1 ITSN1 LARP1 LNPEP MAP4K1 MAPK3 MAT2A MCM2 MCM3 NAPG NCAPG NCK1 NSFL1C NUP93 PCBP2 PCMTD2 PDAP1 PHB2 PIK3R1 PSMC1 PSMC4 PSMD2 RAPGEF2 RBCK1 RCN2 RDH11 RFC4 RPL9 RRBP1 SEPTIN9 SF3B1 SF3B2 SHC1 SLC16A1 SMC2 SMC4 SRP68 SRRT SSR1 STAM2 STAU1 SUPT5H SYK SYNJ1 TCP1 TIMM50 TOLLIP TOM1 TOM1L2 TOX2 TSG101 TSLIG3B TUBA4A USP15 USP47 VARS1 VAV1 WIPF2 ZAP70

Column: v1.xml-Table_II-Symbol
Genes (21): ACACA ACAT1 ARHGEF6 CCT8 DDX41 EIF3E FYB1 GSK3A GSK3B LGALS9B MAPK14 MAPK9 NEDD9 NSUN2 PC PCCA PDGFRB PPP1R12A PTPN7 SKAP1 SKAP2

Column: v1.xml-Table_3-Symbol
Genes (13): EPS15 FUS FYB1 GSK3B HGS INPP5D MAPK14 MAPK3 PLCG1 SHC1 STAM2 SYK WRNIP1
